Paper: PMC9474469
Gene lists read by software from the paper's tables and supplementary files (Rummagene). Names were converted to human gene symbols, whatever the organism studied; row order is not kept.

Column: 42003_2022_3860_MOESM4_ESM.xlsx-Shannon_Diversity-Generation
Caption: sequencing dataset are available in the National Center for Biotechnology Information Sequence Read Archive, https://www.ncbi.nlm.nih.gov/sra/PRJNA833**1**  Supplementary Data 1
Genes (6): CLIC1, C6orf47, GPANK1, BAG6, PRB3, MSH5
